Paper: PMC12721125 (part 132 of 164)
Source: Rummagene, which extracts columns of genes from supplementary tables. Genes are given as human symbols even where the study used another organism, and not in the table's order.

Column: peerj-13-20467-s006.xlsx-c5_go_v2023_2_Hs_symbols-Unnamed_721
Genes (215): RRAGB, ITGB4, GPSM3, NCF1, TEK, RNF167, MXD4, NHLRC3, SDF4, PBK, SEMA6A, SV2A, MRPS6, P2RX4, LRP5, OXSR1, RIOK2, SMAD1, PLCG1, NFE2L2, LRRC49, RWDD3, LDHAL6A, VTI1B, RIMBP3C, RBBP8, SNCAIP, NMUR2, RPS12, RGN, TIMM17A, PCSK1N, RPS6KB1, TENT4B, NDUFS1, RHBDD3, IPMK, RPLP2, TBC1D3I, PLRG1, USP9Y, KRT1, WEE2, OR8D4, PLA2G5, TOR1AIP2, PPT1, RILP, PPP1R15A, GNA13, TAOK2, SNRPA1, ZCCHC17, KCTD10, SYN2, NCS1, LGALS3, RHBDF2, PRKCB, KLRD1, IL5, KAT2A, PRDX2, TFF3, RPL22, SLC1A1, SARS1, PROP1, IKBKE, VCAM1, WAPL, SOHLH2, PIK3CA, RAMP1, MTCL2, SBNO2, NLRP1, TADA2B, RELB, SPRR2A, PTRH2, TPRA1, SERPINE2, PGRMC1, MXRA8, LIN7C, RPS27L, IGFBP6, PXN, WDFY1, LILRB1, TBX5, TIMP1, TMOD3, MANF, TLR3, HNRNPC, JAZF1, WNT5A, GAMT, SYDE1, SRPK2, TYRP1, PAX2, PHB1, SIX1, VTCN1, SAFB, MYF6, TXK, IL26, HSPG2, KRTAP3-3, STUB1, RPP25L, MAEL, THNSL2, LRRC55, IFIT3, RGL3, ITGA3, NPRL3, IL12B, SPI1, ITGB1, REG3A, USP17L2, RIMS2, TBC1D25, KDM5A, HEY2, PIP5K1A, SLC30A8, PBRM1, SHH, TNFRSF1B, SELENOS, VPS37C, LRP6, NUDT14, MSX1, ROCK1, IL13, HOXD10, NCR3LG1, NCKAP5, RGS7, SLC18B1, STAT6, LMAN2, RTN4RL2, TIMM23B, MAPKAPK3, MMP14, PTPRC, NUSAP1, NEDD9, SPATC1L, IDH1, TTC3, TPM1, HMGXB4, MRPL20, RAB14, SCN1A, LRP10, ZFPM2, RPL11, TRPV4, LMX1B, KNG1, ZMIZ1, RHOG, PML, HVCN1, SCAF8, ROBO1, SLC4A5, TATDN1, HSPA5, PSME3IP1, PAK6, HPRT1, RAB5A, PAX8, PRMT6, NR1I2, MMP20, TGFBR3, SMTN, OR10R2, SCARA5, MAP3K12, TRIP13, PARK7, PIP5K1C, TOM1L1, OR2D2, OR8B8, MAVS, SPEN, PFKFB1, PDE5A, UBE3A, SPTBN1, STK17A, VIM, HSD17B2, JAG1, LIMS1, OLIG2, PIGZ, HRH4, MACROH2A2, IFIH1

Column: peerj-13-20467-s006.xlsx-c5_go_v2023_2_Hs_symbols-Unnamed_722
Genes (218): TENM3, GNA14, LRP6, TPM2, THRSP, MAP1A, RBMS1, LRRCC1, SPTBN1, NR1I3, MAFF, VASN, TBC1D3K, LMAN2L, TOM1L2, RPL12, SERPINB12, SNCB, SCN1B, MXI1, IL27, NDFIP1, NCK1, SAFB2, MSX2, SERPINF1, WDR62, RICTOR, PSMF1, MYH10, NDUFS2, PAX5, ITPA, NDUFAF4, SIRPA, VEGFD, RPS14, LIN7A, SLC32A1, RHBDF1, NEK10, OR2D3, PRKCE, HRURF, OR8D1, PDGFA, PROX1, SCN10A, ZFP36, PIP5KL1, WNK3, TBX6, PYCARD, RGS14, REG3G, JAK2, SPTBN2, SYN3, RIPPLY3, P2RX5, PIP5K1B, IL12RB1, PFKFB2, KRTAP4-1, KAT2B, MMP19, NGFR, IKBKB, PCK1, TSC1, PHB1, SOD1, SPDL1, SLC27A2, STRAP, PIK3CB, IPO5, TSGA10, PTTG1IP, SCARB1, RPS10, PTPRJ, NKD1, HSPA8, ZMIZ2, TMOD4, MBIP, SOX1, NUDT15, PRKCA, TFR2, RIF1, VPS37D, PRR5L, SUGT1, RIOK3, HPGD, MOV10, IFNA1, SLC4A7, LIMS2, SORBS1, RNF19A, HSP90AB1, SMAD2, PPT2, KLRK1, PBX1, PHB2, PMS1, NOD1, LOXL2, POLB, HGF, IFIT5, TBC1D5, TNFRSF21, OLIG3, SYNE2, ITGA4, HMX1, PLAUR, LRP12, WHR1, TAOK3, ROBO2, MYNN, RND2, XRCC1, TATDN2, LGALS9, LRRC8A, TIMP2, MAPKAPK5, LRP8, SPI1, IL13RA2, MAF, RPP30, ITGB4, RAB18, TYK2, TPX2, RNASEK, PPP1R15B, RPS13, TADA3, SS18, IL6, PCID2, RRAGC, LRP1, UCHL5, P2RX4, TIMM17B, SASH3, RHOQ, GPX1, MAP4, HYAL2, HNRNPF, PALLD, SLC1A2, SV2B, SNTA1, LDHAL6B, MRPS7, NLRP10, NCKAP5L, WBP2NL, RTP1, TTC36, RIN3, RIMS1, PDC, HSD3B1, KRT10, UQCRH, SEMA6B, RAB7A, TIMM29, OR8G1, ROCK2, XCR1, KCTD11, TLR4, VSIG1, THBS1, GAPDH, HTR7, PARN, PIK3R1, NPY, IKBKG, TOR1B, NFIA, USP27X, RAMP2, RSAD2, RPS6, KY, MRPL21, WT1, SPINK5, IDH2, TENT5A, RGL4, RFFL, OR10S1, OBSL1, TTC8, KDM6B, TYW5, PLEKHA1, SDHD, ZHX2, SIX2, SAE1

Column: peerj-13-20467-s006.xlsx-c5_go_v2023_2_Hs_symbols-Unnamed_723
Genes (214): HHIP, PRXL2C, SCN11A, PAX6, PRKD1, NRG1, USP29, PMS2, RGP1, RRAGD, MAGED2, LRRC8B, KDM7A, SNCG, SCD, ROCK1, ITPR1, SPINK5, NLRP12, HNRNPH1, TIMM21, SUMO4, REST, SEC24A, WDPCP, HS2ST1, MRPL22, RAB24, SLC1A3, WNT1, GAPDHS, MAP6, TNIK, RNF207, SOHLH1, RAB7B, OR10T2, TYRO3, PTPRN, SS18L1, ZNF451, IL15, PHB2, HRAS, LRP8, MAPRE3, MBL2, PIP5K1C, TENT5B, RMI1, ITGA5, RAP1A, NEK2, RIPK1, SPINT1, SLC35G1, NOD2, KRT12, PIPOX, PDCD10, SERPINE2, HMX2, LRP5, RPL13, MAP1B, SEMA6C, SMAD3, SCN2A, P2RY12, RNF157, RHBDF2, TP53, IL13, XAF1, TBXT, TSNAX, LIN7B, VPS4A, RBX1, SETX, RPS11, PDCD5, RFX2, PMEPA1, TBC1D3L, SLC4A8, MRTO4, MTHFD1, IAPP, NHERF1, PARP6, NECTIN2, RAB10, OOEP, TOP2A, SPECC1, XRCC3, RPS6KA1, RNF19B, IDH3A, VCAM1, RHPN1, TTLL1, MYOCD, NCKIPSD, PBX2, TBC1D7, TULP4, POU3F4, PDGFB, LRP1B, PCLAF, TESC, KCTD12, PRKCB, SPTBN2, KRTAP4-11, WDR44, ITM2C, RTN4, MAFB, NDFIP2, HSPB1, LHX1, NDUFS3, VDAC1, SCGB1A1, IPO7, ZNF536, RPP38, LMBR1L, LRWD1, SIX4, TLR5, GRAPL, NFIB, PIP4K2B, GNA15, PHF10, ONECUT1, RTP2, KMT5A, MYH9, SIRPB1, RPS19, SNTB1, NKD2, HSD3B2, TPM3, TREX1, IL27RA, KAT5, RPS14, SYNPO, RHOA, PTEN, MMP2, TATDN3, SYNE1, IKBKE, OR2F1, PRG3, IFNA10, KATNB1, UFC1, HTR1A, TIMP3, OR8D2, JAK3, TNFRSF4, SYBU, SPTBN4, IFITM1, SLC2A3, SUDS3, LDHB, THPO, SASH1, SCAMP5, TIMM44, PALS1, UEVLD, TLCD3B, LMNA, TFRC, ZFP36L1, NUDT16, SOX10, PSEN1, MKKS, RPS6KB1, P2RX6, XPNPEP2, MRPS9, PLEK, NCK2, IL6R, LRRC4, NR2C2, TUBA1A, RIT2, RIGI, IL18BP, WDR76, PIK3CG, PFKL, SORL1, HTT, TAF1, MYB, PYCR1, L3MBTL3, VGF, STK35

Column: peerj-13-20467-s006.xlsx-c5_go_v2023_2_Hs_symbols-Unnamed_724
Genes (216): HUWE1, PRKAA1, LACTB, SYPL2, RPS6, TIMM50, PDGFRA, PCSK9, SF1, RPS6KA2, SUPT20H, TP53, PAQR3, ITPKA, GRB10, U2AF2, ROCK2, MARCO, PIP5KL1, VDAC2, OPN1LW, GNAI1, VIL1, SF3B3, NR2E1, MAFF, RHOG, TIMP4, RMC1, LSM14A, LRRC4B, MLC1, PTK6, ONECUT2, TGFBR3, PFKM, NIPBL, LRRK2, PITPNB, KDM8, PCNA, NOP53, RGS1, SOX11, TM7SF2, NUDT18, PSMG1, SLC38A2, TRAM1, KRTAP4-12, POU4F1, RAB11A, RCHY1, ZNF598, IPPK, WRNIP1, MRTO4, SORT1, IL15RA, SLC1A4, TPM4, RPP40, HTR1A, RHPN2, TNFRSF9, SNX14, RNASE10, NLRP2, PTPRN2, NEK7, RIPK2, SLC4A9, MMP21, RAB26, MYLK, SPTBN4, PRKDC, SEL1L, SPTBN5, COXFA4, TCIRG1, PRKCE, MAJIN, UFM1, RPTOR, TBK1, TDP1, RFLNA, S100A10, IDH3B, KBTBD2, ITGA6, SKP1, KCNA1, ZNF675, NCKAP1L, NDE1, IL6ST, ZACN, SIRPG, TRIAP1, HIC1, MSN, RPL13A, TCF12, SCN2B, ARK2C, NGFR, LRRC8C, SCN1A, MYBBP1A, UCK1, WDR77, RAPGEF2, HSF1, NEDD4, IFITM2, PHETA1, MYOD1, KCTD13, PDCD5, IBTK, PLEKHA7, LDHC, PSAP, LHX2, TSNAXIP1, IKBKG, VPS4B, NOTCH1, WEE1, IL18RAP, OR8D4, SPECC1L, HMX3, MAP1S, SUFU, LMBRD1, MRPL23, VEGFA, RYR1, RPS15, RPS13, KNG1, TIMM22, RHOT1, PML, JAM2, IVD, OR2F2, KRT13, MAP7, TAF10, IFNA13, ZFP36L2, TESK1, HNRNPK, UGDH, PRND, YES1, P2RX7, LYL1, NRG2, MBTD1, STK4, PNN, OR8G3, LOX, QARS1, RNF2, PIK3IP1, TIAM1, PDE6D, PADI2, SCGB1A1, PHPT1, LRP2, RRAS, USP50, SDE2, S100A12, TTLL11, XRCC5, LRP6, TLR6, LIN7C, SYNGAP1, RHEX, OR10V1, SOHLH2, PBX3, TBC1D4, TNN, RIOK3, SMAD4, SEMA6D, HS3ST1, PAX9, SCGB2A1, MTHFD1L, RNF10, TENT5C, RAB8A, HTR1B, SYNPO2, GARS1, SLC2A4, SPRED1, SNTB2, IL2RA, SSRP1, WNT3A, TUBB, IL15, SPINT1, NDUFS4

Column: peerj-13-20467-s006.xlsx-c5_go_v2023_2_Hs_symbols-Unnamed_725
Genes (215): TAF12, PRKCD, PRMT1, NOS1, KDSR, PARD3, MMRN2, ZBTB32, TIMM23, RPS14, PDCD6IP, GNAI2, IL10, TSPAN8, HSP90AA1, TENT5D, MYO10, RNF114, P2RY1, ZKSCAN3, MYC, SCN3A, KHSRP, SUDS3, PITPNM1, PIK3AP1, PRNP, RPS6KA3, MACROH2A1, WHRN, TINF2, RORA, RPTOR, HYAL2, POLA1, RHOT2, RPS15A, STPG4, POU4F3, NIBAN2, LRP3, RACK1, PAK1, HSF2BP, MSI1, RYR2, LIF, IL2RG, IL7, NUDT19, SUPT4H1, KCNF1, SPP1, TRIM36, TNNT1, S100A14, NDUFA9, VDAC3, UGT8, PFKP, SCN1B, SOS1, PDE6G, STAM, MAP9, IFNA14, MLPH, THRA, RAB27A, OR8G5, LRRC8D, KPTN, RNASEK, HTR1D, MAFG, IL16, TAOK1, IQGAP1, WAC, UQCR10, JAM3, PTPA, NOTCH2, ZAP70, OPN1MW, TESPA1, NET1, TBX1, PDCD5, RHOA, PBX4, TCN2, GART, SIRT1, ONECUT3, RNF139, SPICE1, RIPK3, PDIA2, ZNF750, UGP2, TIMP3, NRG3, NEK7, PLG, LMF1, ITGA7, SRC, OR2G2, IDH3G, OR10W1, PBXIP1, SLC5A1, RIPK2, PRKCZ, MYOG, S1PR1, LTB4R2, ZNF738, LLGL1, KAT2B, UCK2, RRAS2, UBA1, NDUFS5, REC114, RNF6, SLC2A5, HNF1A, ICAM1, NR2E3, VEGFB, SMAD5, ITSN2, MTA1, NUCLEOLIN, RHOQ, RFLNB, SUPT20HL1, SYNGR1, MAP2, TRAM1L1, SOX12, TCF15, SNTG1, MARK1, TM9SF2, LAMP3, TBC1D5, POLR1G, PSEN1, SPRY2, KCTD14, RAPGEF3, RRAS, LUZP1, SOD1, TLR7, LRRC26, SGSH, LDHD, IFITM3, SCIMP, RAB11B, NLRP3, GRB7, RRM1, LPAR1, PCSK1N, KRTAP4-16, SYNPO2L, VAMP7, TPPP, MAK, KRT14, WEE2, MRPL24, SEMA7A, VIM, NISCH, TTLL13, SLF1, TDP2, SCGB2A1, RAB8B, RNF207, OR8G1, XRN1, TIMM8A, HTR1B, RGS10, PSPN, IL1A, TNFSF11, RPL18, SELENOM, PHETA2, MTHFR, WNT5A, SCGB2A2, PTPRS, MBTPS2, SLC1A5, HNRNPM, HS3ST2, PIK3R1, LRRC4C, TP73, SFMBT1, HIF1A, SLC38A3, WWC1, SENP1, PISD, NDEL1

Column: peerj-13-20467-s006.xlsx-c5_go_v2023_2_Hs_symbols-Unnamed_726
Genes (214): SOX17, HNF1B, RYR3, SOX13, PTPN1, TPCN2, SLC1A6, PLPP3, WASL, TIRAP, RIF1, TECPR1, NOTCH3, NKD1, RAB27B, RSF1, JUNB, TAF2, PRKD1, MAMLD1, UNC13A, KLF1, WNT1, MTM1, PDIA3, SLC30A2, IL7R, TRAM2, LETM1, MYPOP, PGAM1, SUDS3, KCNJ10, ORC1, VEGFC, SUPT5H, TTLL2, IL17A, PITPNM1, PTCH1, SERP1, KREMEN1, IDNK, IL1A, REC8, KIT, ZACN, SELENOT, PAK2, IQGAP3, GNAI3, LRRC38, TRIM39, TASL, YAP1, NEUROD1, PJA2, IFNA16, SPOUT1, MSI2, TSPY1, PPARA, RGCC, RICTOR, ZC3HC1, RPS15, SGSM3, PDE2A, HSP90B1, PSMC1, PXK, MAG, ICA1, ZMPSTE24, NDUFS4, PCBP3, ROBO1, LTF, RIPK4, SCN3B, PDCD6IP, PIK3CA, UQCR11, PRNP, TJP1, TIMM8B, RNF41, LMF2, UBA2, SUPT20HL2, UCKL1, SCRIB, MAPK8, VAMP8, S100A8, NLRP9, RHOU, RARA, SIRT3, SLF2, NDRG1, TBC1D7, ZNRF1, LRRC8E, MNAT1, ID1, TIPRL, SMAD7, IL33, MCPH1, PSEN1, MAP2K1, OR8H1, LRRC7, RNF216, NR2F1, RPTOR, SUGP2, HTR1E, WDR26, MACROH2A2, PIK3R1, OPN1MW2, ITGA8, SCARA5, SCNN1A, RIPK3, LRP2, LAMTOR5, XKR8, RPS6KA4, RREB1, MYD88, TFCP2, LYST, PCDH12, GREM1, KRT15, P2RY11, KAT5, OR10X1, SFRP1, KCTD15, RPS19, LRP4, RAD21, POLA2, PDE6H, WIZ, SRF, IFNA1, SENP2, RABEP2, NOS2, MTOR, HS3ST3A1, LIG4, TMEM150A, TCF21, MMP12, TNNT2, JAG1, IL11, TPPP2, TEFM, RPL19, LLGL2, OR2G3, MYO1A, TCIM, SCN2A, TNFSF13, STAM2, RRM2, PIK3R2, SOS2, MARK2, RNF151, HNRNPR, NDUFS6, HSP90AB1, NDUFS7, SORBS2, XRCC5, TACR1, RAB11FIP5, HTR1D, NRG4, NUDT2, GATB, RPS16, HIF3A, PISD, RND2, PDC, RGS11, NEURL3, MRPL27, KRTAP4-2, TIMM23B, IL1B, SLC5A10, SCGB2A2, PARD6B, NINJ1, UNC5C, SLC38A5, SNTG2, PRKDC, TFE3, RMDN1, TLR8, RRAS, SYNJ1

Column: peerj-13-20467-s006.xlsx-c5_go_v2023_2_Hs_symbols-Unnamed_727
Genes (218): TNNT3, SENP3, RPS16, IL17B, RNF217, MYRF, XRCC3, SGTA, SYP, SSH1, UQCRC1, SOST, RNF11, NEDD9, PPARGC1B, PSMC2, RTCB, TRIM27, PCGF1, TFIP11, PITPNM1, LZTFL1, LRRC52, MOSPD3, SRPK2, IL26, TBXAS1, MTMR2, SCARB1, KRT1, PCDH8, SCN4A, WNT10B, NOTCH4, PTCHD1, RARG, RIGI, TCL1A, PLXNB2, MOAP1, ORC2, KLF10, RAB2A, NMB, MARK3, SORCS2, RAB10, HNF4A, ZSWIM8, TPPP3, RECQL, SUMO1, MTERF4, MAD2L2, RIC3, SMAD3, KRT16, WDR77, JAG2, PIK3R2, SFRP2, PDPK1, PIK3R3, TRAPPC1, TCF3, TIMM9, SELENOK, RAB14, PARP6, RIOK3, TIMM29, RPL23, LTF, GRN, LTK, TACSTD2, UNCX, RRS1, TJP2, RNASE10, PDE4DIP, KRTAP4-3, NECTIN1, SUV39H1, SERPINE2, NFE2L2, MAP2K2, NUDT3, IFNA17, STAP1, SOX30, PGAM2, SORBS2, VAV1, PRKD2, PRMT1, SMAP1, PITPNM2, GATC, IFNA10, TBC1D8, RABGAP1, ID2, YWHAH, WNK1, PDE8A, HS3ST3B1, OR2G6, TPR, SLC5A2, S100A9, OR8G3, PAK3, KCNQ1, SRRT, PDCD6, TTLL3, LRRK2, GNAL, NEUROD2, HNRNPU, SUGT1, NDUFS7, IFIH1, TLR9, LRP5, SLC1A7, PIK3CB, KARS1, RPS6KA5, SEPTIN1, RNF125, RNF6, IL1B, ZNRF2, NKX2-1, ZCCHC10, ILDR1, RAF1, P2RY12, TEX264, OR8H2, MAP2K6, RTEL1, RNF17, NR2F2, OR1A2, RRM2B, RPS6KA4, HTR1A, TMEM38B, WDR83, TLE5, IL12B, TSPY10, SUPT3H, ZDHHC13, HSPA1A, SCNN1B, VEGFD, MLC1, HTR1F, NOS3, TAF4, RGS16, HIGD1A, PDE3A, SLC40A1, OR10Z1, KLHL25, IRAK1, SOX14, SIRT6, MYF6, SPPL2B, PTPN13, TFRC, POLD1, PPARG, TNFSF13B, PKD2, NRP1, UBA3, KAT8, THEM4, SCIMP, PRR16, ITGA9, MCRS1, UHMK1, ROBO2, IL34, MTSS1, UNC13B, TRIM71, MRPL28, NEB, LETM2, PTCH1, TLR3, LAP3, SARAF, MYO1C, LILRB1, ICA1L, HTR1E, RPS17, KCTD16, SCN2B, XRCC6, MALT1, RSPO2, LMAN1, NIPBL, SLC30A5, RGMA, LNPK, MAPK8IP1

Column: peerj-13-20467-s006.xlsx-c5_go_v2023_2_Hs_symbols-Unnamed_728
Genes (213): RSAD2, IRAK2, MLXIPL, PPM1A, HTR1F, MCTP1, NEDD4, TMEM126A, TCF4, RSPO3, WNT10B, TBC1D8B, NMBR, NEK10, TNF, RUVBL1, MYO1D, JAK2, PDPN, HR, RASA1, LRP6, PDE4DIP, GATD1, PIK3CD, RPS17, PITPNM3, TFE3, RNF135, THEM5, RRS1, NUDT4, PTPN2, GNAO1, SSNA1, RINT1, PIP4K2A, IL6, LRRTM1, NEBL, WDR81, TCL1B, TAF5, NOTCH1, OR2H1, PARK7, PGAM4, RPS6KA6, RAB2B, OR11A1, OR8G5, KRT17, PSMC3, SCN3A, IER3IP1, MIXL1, NFKB1, RNF19A, P2RY2, YBX3, SLC22A1, SLC11A1, RAG1, MTOR, SOX15, RNF2, SCN5A, TTLL4, SENP5, RIPOR2, VAV2, MSC, TSPY2, TIMM44, SLC30A8, SUV39H2, SOX10, LETMD1, ITGAD, IL18, HS3ST4, NR3C1, KCTD17, NDUFS8, RNASEL, UBA5, SORBS3, MAP3K4, TGS1, MON1A, VEPH1, TNFSF14, RGS6, SCN4B, SLC44A4, IL17C, RIPK1, TIMMDC1, LAPTM5, ILK, TCIRG1, SRPX2, RPS6KA5, TRIP13, PITPNM2, WFDC10A, IGF1R, RNF24, UQCRFS1, TLR9, SELENOS, SERTAD2, RTF1, PCGF2, SUPT7L, LYN, PSEN1, TAGLN2, IFNA2, SCARA5, IL36A, PKMYT1, IFNA13, RAB11A, SH3BGRL, RGN, SYPL1, ZNRF3, HTR1B, UPF3B, TNR, PAX2, SMC5, UNC13C, PLXNB3, RAB25, MIS12, HSPA1B, PPP1R13L, SUPT16H, PDE1B, PDGFB, RPL23A, LMAN2, PIK3R5, MYRFL, LACTB, MYADM, ROBO3, KAT2A, MTREX, SCNN1D, LRRC55, SORL1, SS18L1, ZDHHC12, RNF112, TGFB1, KLF13, SLC5A5, POLD2, HIGD2A, LACRT, LILRB2, OR8H3, TPRKB, TLR4, IDE, SGPL1, LZTS2, KRTAP4-4, RECQL4, TRPM4, MAPK8IP3, STAR, SCN11A, LPCAT1, PRKN, SAMD9, HNF4G, OR2A4, MAP3K13, ZCCHC12, YES1, SSH2, NKIRAS1, NRTN, TJP3, IL1RAPL1, RABL2B, PRR16, MAEL, ULK1, HTR2A, PTH, MRPL3, NKX6-1, TRAPPC10, RPS18, SMARCA2, TPT1, PTEN, SOX8, WNT11, MAN2A1, ORC3, MARK4, NPBWR1, MYOCD, ROBO1, NEUROG1, GSK3A, SEPTIN2

Column: peerj-13-20467-s006.xlsx-c5_go_v2023_2_Hs_symbols-Unnamed_729
Genes (215): TIGAR, TTC19, MTPAP, NUDT4B, TESMIN, SSX2IP, ZFP91, MVP, VCL, RPS6KA2, KDM4A, RACGAP1, CRIPTO, WNT4, TNFSF18, TSC1, TAGLN3, SPAG4, HTR1D, NOTUM, PCGF6, LRRC8A, PITPNM3, SERTAD3, TLR6, WDR91, KAT5, SOX9, PLA2G2A, PDP1, LMAN2L, SSH3, HRAS, PNP, PIK3R1, SCN10A, LRP8, TRAPPC11, PAX6, KRTAP4-5, RTKN2, SCN3B, PARP1, IGHMBP2, WFDC10B, TPTE2, MAPT, KRT18, SUMO2, HTR2A, HSPA2, PPP1R35, ZCCHC13, TCF7, NKIRAS2, SLC47A1, KDM1A, RPL26, NF1, YTHDC2, PPM1L, RTEL1, MYO6, TAF5L, SH3D19, MON1B, MYSM1, ORC4, IL17D, HNRNPA2B1, NOD2, RNF212, POLD3, STARD10, MAP4, MRPL30, TGFB2, SYT1, SLC12A2, MSX1, NSD3, PDE2A, MAPK15, INAVA, RAMP2, RPS19, MYC, ORC1, GSX2, TFEB, MACROH2A1, LPCAT2, RNGTT, NEUROG2, OR2H2, PLA1A, UQCRQ, PTPN22, HINT1, TBC1D9, RAB27A, ZNRF4, STAB1, OR8H1, NEFH, IRAK3, S100A12, SLC44A2, SENP6, PSEN2, RPS6KB1, HTR2B, IL18R1, RIPK2, RPS18, IFNGR2, SMO, PSMC4, SUPT4H1, NOC2L, TMBIM6, ZNF207, VIL1, ULK2, TTLL5, KCTD18, SHB, NR4A1, TMBIM1, LAPTM5, KALRN, STAT1, NFKB2, TOP2B, PIP4K2B, SMARCA4, RUVBL2, PEAR1, SCN5A, KLF14, RTRAF, SAMHD1, RTN4, RASIP1, GATM, LRRTM2, PIK3R6, SOX17, TSPY3, WNT16, PTH1R, LILRB3, SUZ12, NEDD4L, P2RY4, IFNA21, RNF186, SOS1, TIMM50, PCSK5, THOC1, UBA52, NDUFV1, SLC22A2, VAV3, MACF1, IL2RB, IMMP2L, RNF128, LARGE1, RGS7, PDGFA, PSTK, HS3ST5, RAB31, MMP2, OR11G2, SOX30, RAB11B, ITGAE, MAF, PGD, MYOZ1, RNF26, GNAQ, SCNN1A, RIOK2, LATS1, PRKRA, MAP1B, TPX2, ROBO4, IFNA14, IL36B, PDGFRB, SEPTIN4, NPBWR2, MKS1, RNF185, OR8I2, SLC5A6, SCNN1G, PTF1A, RECQL5, MDFIC, TMSB4X, IFNB1, MAS1, RNF4, LGALS12, MAGT1, TLE3, RGS2, MIS18A, SEMA7A

Column: peerj-13-20467-s006.xlsx-c5_go_v2023_2_Hs_symbols-Unnamed_730
Genes (216): WFDC11, PRMT1, LMNA, ZSWIM2, WNT4, MYOZ2, STARD13, PBX1, SAR1A, NF1, RNF13, MYT1, SCN11A, MON2, SOX18, PCID2, NDUFV2, STAP1, TSPY4, RASA1, IFNA4, RAB37, TBC1D9B, PDP2, LRRC8B, PCSK6, RNF4, SLC22A3, REPIN1, KLF15, HSD17B10, IL19, TRADD, RUVBL1, OVOL1, PTK2B, SCNN1B, IFNA16, RAB27B, RPS19, HTR2C, TF, TRAPPC12, SH3RF1, PELI1, LPCAT3, THBD, GTPBP4, S100A8, PDE6B, PTPN3, PKD2, PPP3CA, TIMM50, P2RY6, MYO7A, TIMM8A, RALB, LRPAP1, RBM15, KDR, SMARCB1, OR11H1, RTN4, KRT19, ITGAL, TEK, SESN2, TAOK1, VCP, MAPK8IP2, LCK, SUMO3, TTK, TCF7L1, KRTAP4-6, ROCK1, IKBKB, PLA1A, SYT10, HNRNPC, PDGFB, HTR2B, PGK1, NPC1, NETO1, NUDT5, MDK, TGFBI, PDPN, YWHAB, VSIG4, VSTM2A, SLC6A5, SPARC, TNC, KANK1, PLA2G10, MISP, PILRB, RAB11FIP1, TLR7, MAP2, TAF6, SUPT5H, POLD4, TPBG, GNAS, STAB2, IFNG, SSNA1, TMEM11, STAT3, OR8J1, HTR1E, MAFA, NFKBIA, PSMC5, TXK, MARK1, SDC1, ZCCHC14, IFT20, LATS1, MAST1, SP1, RIPOR2, RGS8, SYVN1, PARP14, SEPTIN5, SENP7, MTREX, MAD1L1, LRRTM3, PLA2G4A, SMURF1, ZNF16, ZNF296, MYH10, TRIM54, PODXL, MAP4K4, NODAL, SP3, MRPL32, TTLL6, ORC5, RNF31, NF2, PTN, SLC17A8, THOC2, SHCBP1L, SARM1, IL2RG, TNFSF4, NOCT, MYCL, MMP3, IMPACT, UQCRH, MSX2, KEL, KAT6A, MMP14, SCN7A, RTN4R, IRAK4, LRRK2, PSENEN, MAD2L1, KCTD19, SLC47A2, OR8H2, IL4, RGS4, RTF2, RNF212B, NEFL, HINT2, GBA1, NR4A2, IL17F, PPP2R5B, ULK3, NSMAF, SERPINB1, TADA3, UTP3, PTAFR, SLC6A1, UBA6, RIPOR1, NKX2-1, TREX1, SCN4A, LBR, WNT5A, PIK3R6, INCA1, MAIP1, RPL27, TLR4, RPS2, HS3ST6, HSPA8, LILRB4, SPG11, OR2I1, RPS6KB2, TMBIM6, RUNX1, WFS1, LGALS3, NPEPPS

Column: peerj-13-20467-s006.xlsx-c5_go_v2023_2_Hs_symbols-Unnamed_731
Genes (214): KHDC3L, MYPOP, MARF1, SENP8, TRIB3, RIOX1, PJA2, TAF1, LRRTM4, TRAF2, NHERF1, IFT27, ITGAM, SAR1B, VEGFA, PLD6, NOD1, LIAS, PGK2, TMEM126A, POLE, RAB3A, TMC8, SOX2, S100A9, MMP15, THOC3, NOG, PF4, TLR9, TPM1, HNRNPK, OR2J1, RPS20, HTR3A, KLF2, RPS2, RBPJ, PCNA, NEFM, KEAP1, TNFSF8, ZNF622, SFN, SCNN1G, LRRC7, XPC, IGF1R, KRTAP4-8, RPTOR, SCN1A, LTA, HS6ST1, WFDC12, NPFFR1, TSPY8, MRPL33, HTR1F, VAX1, STARD13, PARP9, SLC6A11, ZCCHC17, SLC6A9, PODXL2, LATS2, IL4, LMTK2, SURF2, RUNX2, TBCK, PDCD6, MMP8, TCF7L2, IFNA5, IL4I1, OR8J2, PRDM1, MAST2, TAOK2, LCN1, SPON1, RPS19, UTY, RB1CC1, UBA7, TIMM8B, SCNN1D, HSD17B12, NUDT7, GBA2, INCENP, NFAM1, VTCN1, TNF, NAF1, MAFB, MAPK14, PDGFRA, RNF8, ULK4, TGFBR2, PDPK1, PLA2G4C, STMN1, PTPN11, SCN8A, IFNA17, TRIM55, MUS81, TTLL7, RUVBL2, PSMC6, MARK2, LIMD1, ROCK2, TFR2, PABIR1, SYT11, PROK1, KAT6B, RNF4, SPA17, HIP1, LPCAT4, RTKN, IL17RA, ZDHHC19, NFKBIL1, HTRA2, RNF5, MITD1, MAP2K1, WNT1, STARD3, MYOF, MDM2, RTN4R, SP7, NR4A3, OR8H3, PLA2G10, HTR2C, PDXP, RGS9, TYK2, RIPOR2, SMARCC1, MYD88, OR11H12, H2BC1, IKBKE, PRDM14, ZNF365, KAT2B, NGF, SLC4A4, MPPE1, REV1, PLA2G12A, TTN, NTF3, KCTD2, SCARA3, SERGEF, MYT1L, RUFY3, MAD2L2, MTDH, NDUFV3, TIAL1, TELO2, INAVA, PALM, RAB29, NKX2-2, KRT2, RNF133, SHH, SDK1, PIN1, STARD9, PSTK, WNT5A, PDE6C, MAP6, PBX2, TAF6L, TADA1, RAB11FIP2, TNFAIP6, RPL24, SUPT6H, GNAT1, PTCD1, MAD2L1, LRRC8C, LCAT, IRGM, OSR1, SLC18A3, VTN, SCN4B, STAT5B, SPTBN2, SLC22A4, SH3RF2, PTPN6, SERPINB7, RPL3, TRAPPC13, RB1, RNF113A, IL1A

Column: peerj-13-20467-s006.xlsx-c5_go_v2023_2_Hs_symbols-Unnamed_732
Genes (215): TIMM9, NPL, ROR1, GNAT2, LAX1, IL4R, ILK, ING2, TMED2, NFKBIZ, HS6ST2, SUV39H1, ZDHHC20, PROX1, STEEP1, TBCK, PDGFRB, RNF10, KHSRP, TSPO, ITGAV, TTLL8, PBK, TNS1, IFNA2, TMEM106A, RPS29, STAU2, NELL1, ZNF827, HTR3A, SCN9A, TNFAIP3, IL17RC, MYT1L, PINK1, ZCCHC2, MAPK8IP2, PLA2G1B, TADA2A, TMEM119, HTR2A, PLEK, KRT20, SOX21, PGM1, MKI67, MTERF4, RNF41, RBPMS2, MPV17L, PEBP1, LDLRAD3, NHERF1, PTPN2, SLC24A1, TUBG1, RB1CC1, IGF2BP2, MZF1, NR5A1, NAALADL1, RPS21, SCLT1, TICAM1, SH3RF3, NEK2, IL1B, TFRC, PLA2G12A, PDE8B, SERP1, PFDN2, SPTBN4, LCLAT1, KAT5, REV3L, MAS1, KCNJ8, RUVBL1, RAB11FIP3, HACE1, PANX1, THOC5, STAT1, PRICKLE1, PTAFR, PRDM16, RUNX3, TAF7, NTF4, SLC9A8, NOD2, WNT5B, SLC1A2, TENM1, SLC4A8, SCUBE1, WDFY1, NGEF, KCTD21, SCN1B, MAP2K2, LTB, GC, RPS6KA5, KIAA0319, PAF1, SHISA6, PDCD4, MYF5, MAST3, SPINK1, LY6G6D, NUDT8, SCIMP, HNRNPL, PLAAT3, ROBO2, OR8J3, PSMD1, TNFSF9, SNF8, TCFL5, SERPINE1, SELENON, TRAF3, IFNA6, STARD3NL, OR8I2, POLE2, MEAF6, STMN2, S1PR3, SFRP1, HTT, RBM14, WFDC13, RUNX1, NOS3, RHOA, RAB39B, LIMK1, OR11H2, MRPL34, LIG1, TMEM126B, NPFFR2, PLA2G12B, TRIM63, VAX2, PDGFA, OSR2, KLF4, RNF125, SYT12, RPL34, NHERF4, SPACA1, TSPY9, OR2J2, PTPRS, MAGEA2, XPO1, HIP1R, IKBKG, SUZ12, SPRR1A, RNF144A, NKX2-3, SCN5A, MAPK6, LRRK2, VHL, PGLYRP1, PTPRB, KRTAP4-9, MARK3, SLC6A12, MMP9, TAF3, IFT57, PBX3, PPARA, TPPP, MAFF, RAB3B, SAPCD2, LRRC8D, VAT1, HTR3B, TRAPPC2, LPGAT1, SEPTIN1, TERF1, UBAC1, ULBP1, HSD17B8, MAD2L1BP, SMARCC2, UPRT, MVB12A, ROPN1, RNF139, SEPTIN4, WNT10B, MMP19, RTN4RL1, VWC2, IRS1, PTCD3, SCNN1G, TGM2, NAT10, RPS3

Column: peerj-13-20467-s006.xlsx-c5_go_v2023_2_Hs_symbols-Unnamed_733
Genes (218): MVB12B, SCNN1A, KAT8, NKX2-5, ZFTRAF1, SLC6A13, N4BP2L2, IKZF3, SUV39H2, PBX4, SYF2, HS6ST3, WFDC2, XRCC3, SCUBE2, RNF5, PLA2G15, TTLL9, IL18, SYT2, RREB1, WNT7A, HTR3B, TNIP2, SHARPIN, RPL35, LONP2, TGM2, SLCO4C1, ROPN1B, SCN7A, NGF, LBH, SPACA3, SFRP2, INO80, LIN28A, RTN4RL2, MAST2, LY6H, PLA2G12B, MRPL35, REXO2, HNRNPU, MZF1, RHOC, KCTD3, PRICKLE2, TESK1, MAFK, SLC26A6, SLC6A4, VMP1, MREG, NAIP, NTS, SERPINF2, POLE3, TCAP, WNK1, PTK2B, MAP3K13, GCAT, RUVBL2, NPR1, SPP1, IL20RA, PGLYRP2, PRICKLE1, UBB, TRAPPC2B, SEPTIN10, MTHFD1, PCBP2, MLF1, OTP, NR5A2, THBS1, IGF2R, VRK1, SOX3, HUS1, ROCK1, TMEM14C, SNUPN, STARD4, TUBG2, VCX, HTR2B, LGALS9, LPIN1, PTPN6, LTBR, RBCK1, SRC, SDHAF4, TMIGD3, TRAF4, MAST4, STMN3, RPS6KA3, SDC1, SPRR1B, SDF2, OR2J3, RPS23, PPIA, TRAK1, SERPINE2, PDGFB, VAT1L, RNF31, MEAK7, MMP2, KRTAP5-1, PAFAH1B1, NEMP1, VWC2L, IRS2, HAND2, PLN, STK11, MAD2L2, SCN2A, PRXL2C, PARP1, STAT3, SASS6, MN1, TNF, KCNN4, PTPRZ1, IGFBP5, OR11H4, TTC7A, RAB11FIP4, NODAL, RC3H1, THOC6, ZW10, NHLRC1, PLAUR, IL6, ING3, HTR3C, TINAG, PIP5KL1, LCT, GNAT3, KIF16B, ING4, SLC24A2, MAGEA2B, NOTCH1, LIG3, TNS2, MCL1, SET, RNF148, KIAA0586, RNF6, NIPA1, TNFAIP6, NINJ1, PDK1, RDH10, KLF5, KRT23, OR8K1, SIAH1, RAB3C, IFNA7, IFNA21, NUDT9, ROR2, TAF9, MAPK8IP2, PDE2A, PDXP, TMEM135, PTCD1, SAA1, SERPINF1, RAB3A, ULBP2, NPLOC4, LRRC8E, PLA2G3, NEK6, TADA2B, HIPK1, RPS3, PTPRC, LRRTM1, ITGAX, RNF138, PEX12, MARK4, HSPB1, TRPV4, OR8J1, IL5, STIL, TEAD1, TSSK1B, TERF2, WWP1, RUNX2, PSMD10, SART1, TAF7, NCBP1, PHGDH, PFN1, ZCCHC24, MYF6, TLK1, SMARCD1

Column: peerj-13-20467-s006.xlsx-c5_go_v2023_2_Hs_symbols-Unnamed_734
Genes (214): TEAD2, OR11H6, TMEM14A, MMP20, SCNN1B, MCOLN1, KCTD4, RELA, TRAF6, KRTAP5-10, MECOM, WNT7B, RAB3D, NUS1, STIM1, RYK, MAST1, KIF25, PGLYRP3, SCUBE3, TUB, SELE, MAGEA3, ZFYVE1, SPRR2E, RCC1, SNX10, SRCIN1, MRPL36, MAEA, OR8J2, SUZ12, PKD1, MYO1E, TFRC, WFDC3, ILDR1, STMN4, MLH1, PLA2G1B, HOMEZ, MRLN, TAF9B, KHDRBS1, HTR2C, PSMD14, THY1, RHOG, SEPTIN11, LGMN, OR2K2, PLA2G15, PML, MAP6, PRKCB, PRKAA1, SGCA, NAPEPLD, IL23A, SOX30, ISL1, TRIM46, PGAM5, SYT4, PDGFB, MAGED1, PLA2G4A, NIPA2, MPC2, TSC1, PAGR1, TMEM18, STOX1, HIPK2, RTN4, OTX1, SRA1, RNF4, TRAPPC2L, RAB3B, PDCD4, SLC6A14, YTHDF2, UBD, ROS1, NOG, LPIN2, NOVA2, SEC14L1, PLCD4, IL18BP, SLC24A4, NR6A1, MAPK8IP3, TENM1, TNS3, NKG7, SIRT1, ZCCHC3, LTF, TIPE2, PDK3, HAS1, PTRH1, TIPE3, PPM1F, RNF185, THOC7, NIBAN1, NKX2-6, LRRTM2, TSSK2, MYCBP2, TOP2B, VRK2, SETBP1, SETD2, PTCD3, PEAK3, RECK, NEK7, PTBP1, KIAA0753, SPACA5, TMSB4X, SLC8A2, PCARE, LDLR, MTOR, NAB1, IFNA4, LY96, SMARCD2, SYMPK, VPS35, SLC2A2, RSAD2, HTR3D, NUCLEOLIN, RUFY3, TGFB2, TINAGL1, SLIRP, WWP2, ULBP3, ZWILCH, PHYH, ING5, RPS24, STK25, SBDS, N4BP2L2, ITGB1, RNF7, SART3, LMO3, LIPF, TH, PTS, ROCK2, VCX2, ROBO2, NGFR, NEMP2, NPR2, NQO1, HTR3C, LYN, IGFBP1, TM9SF4, ING4, LDAH, MASTL, RPL36, KATNB1, SCN8A, OR8K3, TTC7B, PDGFRA, INSR, SDF2L1, STARD5, SFRP1, SAA2, RPS3A, VCAM1, RAB11FIP5, HSD17B12, PAX6, TADA3, IL6, POLE4, UBC, RNF149, KLF6, PTPRC, NUPR1, IFNA8, LRP1, HTRA2, IL10, GCDH, SHH, SCN2B, KRT24, RWDD3, REXO4, ROPN1L, PTPRJ, WNT5A, GNAZ, HUS1B, PFN2, WASF1

Column: peerj-13-20467-s006.xlsx-c5_go_v2023_2_Hs_symbols-Unnamed_735
Genes (212): UBE2A, TAGLN3, MRPL37, RPS25, SIRT2, UNC13D, WFIKKN1, INSRR, NR1D1, SYK, WNT9B, IHH, TMCO6, SNX16, PTK2B, SAA4, STK11, UBD, HTR3A, KLHL22, PLA2G1B, MYBPC3, RAB12, PNPO, IL26, NKX3-1, TOE1, ZCCHC4, SEL1L, MAPKAPK5, TEAD3, RDX, RUNX3, RTN4, SELENOS, RPS4X, SCNN1D, MAGEC2, OR11H7, PDE2A, TGM2, TUBA1A, SDC1, NHEJ1, MED1, PHB1, MLH3, IL19, NES, TMEM64, NPR3, MCOLN2, SPRR3, KIR2DL1, PLD1, SLC27A1, MMP8, MYO6, SASH3, TAF1, KRTAP5-11, TIGIT, NAB2, RET, PKD2, IFNA5, WFDC5, HYAL1, RIC1, TLR3, NOS1AP, PDX1, RPL4, SMARCD3, PDLIM1, PCK1, THADA, RNMT, ZWINT, LRSAM1, PFDN2, MAX, RNF8, KCTD5, TRAPPC3, TESK1, LMOD3, PYGO2, PPP1CA, SOX4, ZNF35, ITGA5, MAGI2, OCRL, MPO, LRP1B, NRF1, NEU4, SYCP1, TNF, MYD88, PARP3, IFT70A, SGK1, HSPB1, LPIN3, MBD2, INHBB, SLC30A3, S100A8, TRIO, OR2L13, ROCK1, ITGB1BP1, HOPX, KRT25, LDLR, SETD1A, STX1B, TNFRSF11A, SIAH1, TSSK3, SEPTIN12, UBR4, OTX2, SYT5, ROS1, HIPK3, RTN4R, SCN9A, PTPRO, PFN3, TAB1, PCDH12, GCG, LDLRAD4, ZFP36L1, PSMD2, RFC1, OR8J3, LIPT1, PLA2G2A, WWTR1, OARD1, KIAA1755, GNE, RPAP1, SLC6A15, VRK3, TOX, SLC8B1, S100A1, TRAP1, PLA2G5, MAPK11, IL6R, LTK, SFRP1, RAB3IL1, STARD6, SPACA5B, RNF167, NAB1, LMLN, IARS1, NR2E1, XBP1, NCKAP1, POLR1A, MATK, SCRIB, TANK, SRD5A1, THRAP3, NKX2-8, IL10RA, SRARP, PTPRN, LYN, VKORC1, TMEM14B, PHACTR1, RETREG1, SENP7, PIBF1, PRKCB, IFNB1, STMND1, SETD4, VCX3A, KCNA1, PRKCI, HAS2, NIPAL1, KLF7, HTR3E, MSN, OR8K5, RAB3C, INHA, LYPD1, SCN3A, RP1, HTR3D, NLRC3, PTK2, MAP3K7, ROCK2, SLPI, TGFA, PUM1, VSTM5

Column: peerj-13-20467-s006.xlsx-c5_go_v2023_2_Hs_symbols-Unnamed_736
Genes (215): IL6ST, VKORC1L1, SERINC3, RFC2, MTCH1, NEXN, ITGB2, HTR3E, TSSK4, TNFAIP3, IFNE, MAVS, KIR2DL4, RO60, MEF2C, S100A14, NGRN, PHACTR2, WFIKKN2, TAOK1, POLR1B, LYN, PDGFA, TNFRSF19, RPL5, SRC, PLD2, STK4, KCTD6, RPH3AL, MPV17, RPA1, PEG3, MMS19, ZFP36L2, PRKCD, TMED1, SPTA1, SCN3B, ITGA6, UBE2C, INHBA, MYO7A, TEAD4, SPACA6, SIDT2, PHB2, XBP1, PTPRN2, RP1L1, NRIP1, QARS1, TAL1, NHLH2, RPS26, KLHL3, SDCBP, LY75, OR2L2, PDZD7, IL15, GNL1, PIPOX, PFN1, LNPEP, SGK1, ZCCHC7, THRB, TNFRSF1A, MAPT, SETD1B, HK2, PGAM5, RNPEP, NLRC4, SCNN1G, SIAH2, KCNB1, TMOD3, PARP9, OVOL1, IDH3A, TESK2, PTPRQ, MCOLN3, SLC27A2, TUBA3C, SRD5A2, HORMAD1, PPP3CA, WFDC9, NLRC5, MAPK14, NOS2, RFFL, PKIA, SMPD1, THBS1, MAGT1, MAGI2, SELP, SLC9A1, OR8S1, TACC1, PTK2B, SYT7, HBEGF, NCSTN, NAB2, SEPTIN14, MBP, MAU2, TJP1, SBDS, HTR3B, MYLIP, XCL1, NPSR1, SESN3, PTRH1, TPTE, RAB3IP, SFTPD, SGK2, WEE1, OGA, SYCP3, GCH1, SOX5, NR2F2, SYNGAP1, HTD2, PLA2G6, SCNN1A, SAPCD2, RPS5, SMARCE1, PSMD3, POLE3, SORL1, IL1A, IL10RB, ROCK2, RIPK2, TP53, UBE2A, ZNF675, TRAPPC4, RPS6KA1, KMT2A, TAF10, MCM8, RFX2, ID2, WT1, MRPL38, LIPT2, PUM2, PCDHAC2, SBNO2, SIX4, IL34, SDC2, NRDC, RXFP2, LMX1A, VCX3B, RAB13, RUFY3, LYPD6, SLC30A8, HTR4, SLC6A16, TGFB1, RNF32, INIP, PCK2, TLR7, NIPAL2, UNC93B1, LEMD2, PLA2G2C, OR11L1, NKX3-1, MMP9, UGCG, IFNA6, LRP2, PLA2G2A, KRTAP5-2, STARD7, RAB3D, MYDGF, OR8K1, KIDINS220, RPL13A, PRKRA, MAK, LDLRAP1, THY1, IP6K1, KRT26, TRAT1, S100A9, WASF1, TAF5L, SVIL, NFATC2, LRAT, NACC1, PDPK1, RGCC, TMEM14C, TRPC5, OGN

Column: peerj-13-20467-s006.xlsx-c5_go_v2023_2_Hs_symbols-Unnamed_737
Genes (215): SIX5, PLA2G7, TBL1X, NIBAN2, INHBB, LNPK, NACC2, PTP4A3, ZPR1, TUBB4A, STARD8, PLD3, LZTS1, SLC9B2, SNAP23, TLR8, OPHN1, HCK, IP6K2, HTR5A, TNFRSF4, PSME1, TF, TACC2, KMO, TIAM1, XIAP, PLA2G2D, TTL, HORMAD2, SLC27A4, RPS7, LEMD3, SWAP70, NLRP12, WWOX, MTCH2, MN1, HYAL1, KCNIP2, RAB6A, NSF, LYAR, OR8K3, THY1, KIF13B, TAOK2, NR4A3, MEFV, OVOL2, TNFRSF1B, TSSK6, RPS27, SIRT3, SORT1, ITGB3, PLA2G2C, IFNA7, TMED10, HTR4, SRGAP2, TAF11, OGDH, PKLR, RPL7, N4BP1, STRA6, TPTE2, SLC6A17, OR12D1, IL12A, PUM1, RPS3, KRTAP5-3, MARK1, PHIP, OR8U1, PRKCQ, WASF2, ROBO1, SCNN1B, RFC3, RAB14, SERINC5, LNX1, RFX3, NDE1, SIAH3, RGL2, WNT5A, PAXIP1, SDC3, UBE2B, RPS6KA2, MCM9, PRKX, RAB40A, SH3RF1, KIR2DS2, ID4, ITGB1BP1, OR2L3, TRAPPC5, TNFSF11, MAP3K5, PYGL, RPS27A, PDE6C, MAX, SF3B3, PTPRT, SBNO2, RPGR, TADA2A, PHACTR3, IDH3B, SCG2, VCY, XPO1, WEE2, PKIB, TP53BP1, PCNA, SYT4, MELK, GNL2, TLN1, SPACDR, SDE2, KRT27, SAMHD1, KCTD7, INO80, PEF1, POLE4, PER1, PRDX2, MLST8, SARM1, RNPEPL1, TGFB2, PDPN, UNG, NACC1, LONP1, RGMA, RPL10L, NIPAL3, PUM3, SCN4A, IFNK, PFN2, LEP, IL7, RIPK3, TAP2, MMRN2, KMT2B, ZCCHC8, TMPRSS6, HTR3C, NICN1, IL1B, MYO9A, NLRC5, MAPK7, ZFYVE19, SRD5A1, NRL, UGT8, WNT1, NKX3-2, RYK, MAMLD1, RORA, SYT8, MALT1, PDGFB, MYH11, SPTAN1, MPV17L, SEC61A1, MCU, NOS3, WWTR1, S1PR2, SETD2, TREM2, GCK, MCHR1, LYPD3, TEF, MRPL39, HLA-G, NGDN, TIA1, SGK3, UBE2E2, PHF10, IL15RA, SEPTIN2, RSAD2, SIGIRR, TRPV2, IL6, RAB18, SLC34A1, NIPSNAP2, NPY, LRBA, LRP5, SERPINE1, POLR1C, SOX6, SMO
